Paper: PMC12085996
Source: Rummagene, which extracts columns of genes from supplementary tables. Genes are given as human symbols even where the study used another organism, and not in the table's order.

Column: btaf152_supplementary_data.pdf-15-Gene
Genes (41): A2M COL6A1 TNNI2 ACTG2 TAGLN C1R ELF3 ID1 LUM DCN KRT13 CTSE CALD1 MPZL2 DHRS2 KRT18 ACTA2 TNFRSF21 COL6A2 CDH1 FGFR3 PERP MYL9 SNCG AEBP1 SDC1 SPARC MGP CCN2 CYB5A FLNA HPGD COL1A2 KRT8 MYH11 KRT19 C1S VIM KLF5 LAD1 IGFBP7

Column: btaf152_supplementary_data.pdf-16-Gene
Genes (27): EPSTI1 ALDH4A1 KCTD1 TBC1D10A EFS B4GALT2 MMP15 PROSER3 VAMP5 DHCR24 ADIRF FCGR3A SCCPDH MUC5AC PGGHG B3GNT4 RGS5 PCDH7 MNMIP1 LAMB1 NIBAN3 MALL MS4A1 JUN NRG2 APOC1 TGFBI
